Paper: PMC2253555
Source: Rummagene, which extracts columns of genes from supplementary tables. Genes are given as human symbols even where the study used another organism, and not in the table's order.

Column: 1476-4598-7-6-S2.xls-Genes_found_in_regions-Gene_Symbol
Caption: The aberrant genomic regions listed in Tables **2**  Additional file 2Genes mapping in regions harbouring recurrent DNA copy number alterations or significant LOH events. Genes are listed in order of chromosome and genomic start position. Using UCSC genome browser a complete gene annotation was retrieved including Entrez Gene ID, Gene symbol, Gene name, chromosome, cytoband and genomic start and end positions. In addition, each gene is flagged by a label (CN gain, CN loss, LOH+CN loss, LOH+CN neutral) indicating the type of DNA alteration occurring in the corresponding region  Click here for file
Genes (471): ANKS1B, COLQ, RAB38, TNFRSF8, PLN, PCDH7, KCND2, EDEM1, FBXO5, SREK1, P2RX3, LMCD1, PLPP1, CLIC4, BRK1, DPH3, PTGES2, FNDC1, CAST, CHD5, ALG10B, DCBLD1, RWDD1, GPR153, TMEM200A, TRIM49, LRRC10, NOL9, WNT16, GRAP2, PRR16, SLC27A6, CPNE4, SRSF10, DEUP1, ST13, ZNF254, NAALAD2, TSPAN12, SYNE1, DNAJB7, QKI, SEMA3E, GRAMD2B, OR4S2, RAD18, EFHB, DHX29, FPGS, ASTE1, ENPP1, MRPS25, CCN2, SELENON, RGS17, CCT2, ZDHHC14, ARPC4, COX7C, PLEKHG5, CPM, GZMK, OR4C6, RPL10L, TAAR2, GZMA, ST6GALNAC6, HNRNPCL1, RANGAP1, ROS1, ELMOD1, RPL3, BRPF1, PRG3, RSRP1, SYNGR1, PKIB, ABCD2, COL10A1, PHF14, GOPC, TRDN, XPNPEP3, ESPN, DPM2, TAS1R1, NR2C2, CLVS2, SGSM3, FKTN, SYTL3, AASDHPPT, CTSC, DEPDC4, CIZ1, FBN2, OXNAD1, TAL2, KBTBD3, ANO5, GRM7, RBX1, TBC1D5, SUMF1, TTLL3, PLCL2, INKA1, IL17RC, PP2D1, RHCE, ADGRV1, LYZ, BHLHE40, OR5AP2, SLC35E3, NT5DC1, SACK1F, TTC16, MRPL3, SLC2A13, SEC13, NELL1, GARNL3, GABRA1, CIDEC, MAT2B, ENTHD1, TADA3, HACL1, HSPB3, RALGPS1, RIOK2, PTRH1, NR1H4, RFTN1, MSANTD4, NUDCD2, OXTR, CASP1, NOX4, KLHL21, MED23, MYRFL, CRBN, TMEM244, IPCEF1, CAPN7, CCNG1, ATF4, ST8SIA4, SLC17A8, CCNO, ENPP3, ALDH7A1, SMPDL3A, RFX6, PRRC1, FANCD2OS, CAV3, ICMT, SH2D3C, NPHP4, HMGCL, TFB1M, FABP7, NLN, NUP107, SGO1, SLCO4C1, SLC17A6, RPL32, THAP3, MYOM3, PRKN, RBSN, SGTB, ZNF385D, HGF, TRNT1, CASP5, IL22RA1, PTPRZ1, MVB12B, REDIC1, ETV1, ANO4, DSE, NIPAL3, CNOT12, FUCA1, LRRC4C, SATB1, SCYL2, TSEN2, GALNT15, PRAMEF8, HDAC11, OR5M1, OR2A4, OR8H3, GABRB2, OGG1, CDH12, TAAR5, TAMM41, TAGAP, OR5M10, LRRN1, ARL8B, GRIA4, BBLN, TOR2A, KPNA5, NUP210, RPL22, SSUH2, ING3, SLCO6A1, TNFRSF1B, GRM5, SEMA3D, MARCHF3, DYNLT1, ARL15, ARB2A, RGS7BP, SLC43A3, CNTN1, TMEM106B, MGAT3, VIP, STPG1, IQSEC1, IL5RA, PPARG, LCN2, TNRC6B, ARG1, NUS1, ISOC1, LMNB1, SLC25A17, CNR2, WNT7A, TMEM38B, CHORDC1, DAZL, ANKRD28, SCAF8, SMCO4, CPNE8, NEK11, SLC6A1, NSUN3, CADPS2, OR5F1, PRAMEF1, ZUP1, PRG2, PCDH10, SLC2A8, ATP2B2, CPSF6, RSPH4A, OR5T1, TMEM50A, ZBTB43, CRELD1, SNX18, RAB5A, NOX3, RCAN3, GUCY1A2, CCNH, MRTFA, NAIF1, APLNR, VHL, PRAMEF2, ANGPTL2, BEST3, TRIM51, SYF2, PRRT3, ARHGEF3, SRRM1, SRGAP3, OR8U1, CNKSR3, MACO1, DNAJC11, ICA1, CDC20B, EAF1, ARID1B, OR5L1, GRHL3, NCMAP, AK1, IRAK2, CDH10, NUDT16, LRRC55, LRRIQ1, LRSAM1, DDI1, SLC16A7, ENG, MIEF1, SLC12A2, LNPEP, PDGFD, AASS, L3MBTL3, FANCF, TASOR, MCHR1, ARHGAP18, TRAM1L1, MTMR14, ZNF79, JAGN1, LHFPL4, SAXO6, LUZP2, SNX9, FANCD2, TMTC2, TYR, VGLL4, MTREX, SLC25A25, TSPYL4, TIAM2, CFAP107, RPS19BP1, EP300, ERC2, FRK, OPRM1, MKRN2, ESM1, KCNH8, TNFRSF25, VGLL2, USP15, CDH18, LRFN5, MDGA2, GABRG2, BASP1, CAMK1, KAT2B, TIMP4, BTD, PNRC2, KIF21A, STX7, DAOA, SLC35F1, EZR, MOXD1, YEATS4, FAM3C, TAB1, SERAC1, RHD, GAS2L3, SCIN, OR5M8, TATDN2, COP1, RAP1B, IFNLR1, ERAP1, STXBP1, CWF19L2, GPRC6A, PRAMEF4, CCDC66, GTF2H5, SEMA3A, ACTR6, SLC6A15, ACOT7, SLC44A1, LMX1B, ST6GALNAC4, CASP4, ERBIN, CALHM6, OR5L2, GHRL, HES2, NXPH1, SH3BP5, RAF1, RPUSD3, EEIG1, EMC3, THUMPD3, GABRA6, ATG7, PRAMEF10, TSPYL1, HES3, EPB41L2, LRRK2, CDH9, ARRDC3, PHF13, MGAT4C, LDLRAP1, TMEM40, ERAP2, NDUFS4, MTRF1L, LIX1, ADSL, RAB3IP, CACNA2D1, CACNA1I, ZBTB48, RNF207, CDK9, AKAP7, MAN1C1, HRH1, SLC6A11, PHAX, GARIN6, RNF180, VPS13D, NR2F1, ADAMTS19, GAS2, NIBAN2, MEGF10, SETMAR, SAMD3, ALKBH8, MYCT1, FSD1L, RASA1, PACRG, CHL1, MTNR1B, ATP2C1, KCNAB2, ZNF608, RSPH3, RUNX3, IL17RE, CALHM5, L3MBTL2, CLDN20, SSRP1, DHRS3, CEP85L, CAMTA1, ITPR1, HMMR, MDM2, SLC36A4, TULP4, AADACL4, PIP5KL1, RPL12, SYNJ2, ARL4A, TAFA2

Column: 1476-4598-7-6.nxml--Gene_symbol_chr
Genes (12): VIM, EGLN3, CAV1, RGS5, VEGFA, PVALB, LOX, CXCR4, HILPDA, CA9, DEFB1, NNMT

Column: 1476-4598-7-6-S4.xls-ANNOTATION-Gene_Symbol
Caption: with DEG list, thus identifying 71 differential genes mapping in aberrant regions (Additional file **4**)  Additional file 4Differentially expressed genes (DEGs) mapping in aberrant chromosomal regions. For each gene (reported as Entrez Gene ID, Gene symbol and Gene name), genomic position (in terms of chromosome, cytoband and start and end positions) and type of DNA alteration (labelled as CN gain, CN loss, LOH+CN loss and LOH+CN neutral) occurring in the corresponding region are shown, in addition to the fold change (FC) value calculated by SAM analysis. "CNA/FC concordance" flag indicates the concordant direction between DNA aberration type and differential gene expression level, i.e. the concomitant occurrence of DNA gain events and up-regulated transcriptional levels (concordant UP) or of DNA loss events and down-modulated transcriptional levels (concordant DOWN) of genes located within. Lastly, for each tumor sample (K) and normal control (C), array fluorescent signal intensities of each listed gene converted into RMA expression values are shown  Click here for file
Genes (68): ENPP3, QKI, HRH1, SCIN, TNFRSF1B, MAN1C1, PHF14, SERAC1, HACL1, AASS, GAS2L3, CAST, ADGRV1, ARHGEF3, ENPP1, ANO4, OGG1, SLC25A25, IL17RC, PRRC1, NOX4, SLC35F1, SLC6A1, NUDT16, LYZ, BTD, VGLL2, COP1, EPB41L2, CADPS2, MYOM3, RPL3, SSRP1, CASP4, GZMK, PDGFD, NUP107, ESM1, ARRDC3, FABP7, CPNE4, MRPS25, SREK1, RUNX3, RANGAP1, RPL10L, CHL1, RAB38, ACTR6, SRGAP3, CDH9, ST8SIA4, SLC43A3, RASA1, RPL12, RIOK2, HMGCL, NELL1, ANGPTL2, ICMT, RPUSD3, CASP1, ALDH7A1, ING3, GZMA, RALGPS1, ESPN, MARCHF3

Column: 1476-4598-7-6-S4.xls-DEGs_in_aberrant_regions_RMA-Gene_Symbol
Genes (68): ENPP3, PDGFD, RUNX3, RPUSD3, ARHGEF3, RAB38, CHL1, CASP4, RPL12, RALGPS1, COP1, NELL1, TNFRSF1B, ICMT, RIOK2, SLC35F1, AASS, HRH1, RASA1, ALDH7A1, NUDT16, LYZ, ANGPTL2, SLC25A25, RPL3, PHF14, HACL1, SLC6A1, GZMA, EPB41L2, OGG1, QKI, ARRDC3, MARCHF3, VGLL2, SSRP1, NOX4, SRGAP3, ENPP1, GAS2L3, FABP7, SCIN, RANGAP1, CPNE4, CASP1, ESPN, PRRC1, RPL10L, MRPS25, ST8SIA4, NUP107, ACTR6, BTD, ING3, ANO4, CAST, GZMK, SLC43A3, TAGAP, ESM1, IL17RC, MYOM3, HMGCL, CADPS2, CDH9, MAN1C1, ADGRV1, SREK1
